Paper: PMC9420723
Gene lists read by software from the paper's tables and supplementary files (Rummagene). Names were converted to human gene symbols, whatever the organism studied; row order is not kept.

Column: main.nxml--Gene_name
Caption: Following these filtering steps, 17 resulting proteins were identified as potential COVID-19 severity biomarkers (**Table 2**)  The conserved molecular response to COVID-19. Individual proteins that were differentially expressed across two or more separate comparisons are shown, along with the number of studies they were identified in (“repeat hits”)FGGSevere vs non-SevereWHO 4–7 vs WHO 3SERPINA3non-Survivors vs SurvivorsIL10CRPd-DimerICU vs non-ICUIGFBP3IL6PCTLCP1APOMSERPING1CFPITIH2ALBLDHFerritinHRGSERPINA4Increased
Genes (14): SERPING1, SERPINA3, IL6, LCP1, CRP, HRG, FGG, IGFBP3, SERPINA4, ITIH2, CFP, ALB, APOM, IL10

Column: mmc1.xlsx-Table_S2-Unnamed_1
Caption: Supplementary data 1
Genes (36): SAA2, APOC1, S100A9, ANTXR1, PLXDC2, IGFBP3, PI16, C9, ACTB, GSTO1, PPBP, ITIH2, CFL1, LCAT, HSP90AA1, CLEC3B, APOA2, VWF, S100A8, SERPINA3, GPLD1, PRDX6, LAMP1, CRISP3, SAA1, FETUB, CRP, UGP2, CDH13, TPI1, TAGLN2, S100A4, APOC2, ORM1, F9, FGL1

Column: mmc1.xlsx-Table_S3-Unnamed_1
Caption: Supplementary data 1
Genes (25): KRT10, LMNB1, PCM1, MDH1, SERPINA4, TIMP1, COTL1, LTA4H, CFI, RBP4, C4B, IGFBP5, CFP, LCP1, FCN2, IGFBP2, NID1, ARHGDIB, A2M, SH3BGRL3, FGG, SERPINA7, TGOLN2, CD44, FGB

Column: mmc1.xlsx-Table_S4-Upstream_regulators_of_proteins_shown_in_Table_2_main_manuscript
Caption: Supplementary data 1
Genes (1466): IL17RC, TERT, MAFF, PTGES, IFT88, IL1R1, KLF4, PRKN, TRIB2, PIP5K1B, UBR1, IL18, AHR, FOSB, EP300, CXCR4, DACH1, SP7, CRLF2, NEIL2, TUSC2, NHERF1, POMC, CHRNA7, IFNE, ERVW-1, TP53, IL21R, CSK, PROCR, HRAS, SETD4, EREG, FTH1, FPR2, IRF4, CYLD, RAG1, EPX, LILRA2, FOXP1, DUSP4, CNR2, ZNF106, IL20RA, NOS2, MYCBP, CEACAM7, NTN1, FDX2, TFEC, NCOR2, CIITA, SERPINC1, PROS1, LAT, PPIA, FCER1G, SMCR8, TOR1A, CPB2, CD200, ASIP, CD160, VAV2, NDFIP1, MUC1, TPT1, GPR84, CD180, LAMTOR5, PDCD4, RPS6KA4, F10, CAMKK1, RBP4, TNFRSF8, MAP3K14, ADAMDEC1, STK4, HS6ST2, EIF4EBP3, IKBKE, LIPG, C5AR1, SOCS3, RELA, SLC40A1, IL10, SIRT3, ADRB3, TNFRSF10B, IGF1, RPS6KA5, FST, SAMHD1, CXCL13, IGFBP4, PSME3, PRTN3, P2RY1, CXCL2, RET, CXCL9, TRAF4, PSMD10, CLIC4, TYROBP, GADD45A, PPARD, HLA-C, CNR1, TRPM2, LAIR1, CNTF, ZBTB10, YAP1, NFE2L2, NLRC5, ACE, IL17C, ECSIT, NRF1, PGF, PLAGL1, CLIP1, CFH, TSHZ3, MALT1, SLC22A3, CD19, FASN, CLEC4E, TF, GMFG, SH2D5, MAVS, KL, ASPN, SPHK1, GATA4, NUDT16L1, KLF13, ADRA1B, ENPP7, FCGR2B, NR0B2, CD40LG, MAP2K3, TGFB1, ADCYAP1, CXCR3, ATP6AP2, GRK2, ST6GAL1, TNFRSF25, SLC39A4, TRAIP, EZR, PLEC, HSD17B14, LRPAP1, KDM6A, STAT5A, TARDBP, USF2, TNFSF4, IL19, IL36G, MSLN, CYP2E1, ARRB2, TICAM2, CLEC10A, FBXL5, PKD1, CHADL, TXNDC2, MMP9, CALCA, RCAN1, TMEM9B, IL17A, BAX, CYP2J2, CEBPB, ABCG1, IRAK3, FFAR4, YWHAZ, IRF2BP1, HS6ST1, EGLN3, ZFP64, DLL4, ADAMTS12, GRP, TAS2R14, TLL1, FAM3B, ZIC1, PLA2G4A, EGLN1, OPRM1, DBX1, CTLA4, GPX1, ORM1, TAP1, IL1RAP, NFKBIB, ADA, FABP4, TIFA, IL18RAP, GHRL, PNPLA2, CIRBP, DKC1, WARS1, ABCA4, PRMT2, SDC1, TRIM28, IL12A, HNRNPA1, GFI1, CCL3, PRKCB, SFTPD, BST2, PTAFR, HMGA1, NR2F1, OSM, ITGB2, PPP1R15A, LDLR, PRF1, EZH2, CCL4, NUBP1, PRKCE, THRB, SMAD3, KLF6, SLC6A1, PDCD1, TIMP1, EPHB6, MAPT, TRIM8, CYB561A3, TRPA1, CLEC4G, IL4R, CD4, HYAL2, ISCU, SERPINB3, BCL2, TRIM63, GH2, AXL, SLAMF1, CAPN3, RXRB, LPAR1, CORT, MAP2K2, PRKCD, DPF3, REN, RARA, JAG2, NOS1, HOXA13, CHRNA1, RTN4, CR1L, CAMP, BSG, IL1RN, PON3, BBS12, CYP27B1, SERPINE2, TAC4, TAB1, ANPEP, NOS3, GALP, CMKLR1, HIF1AN, CRH, CAV1, TNFRSF21, SERPING1, CCL15, AOPEP, IRAK4, HSPB8, CACNA1A, THBS1, BIRC2, IPMK, TBC1D23, IRF6, PTGER4, HMGB2, MEP1A, CARM1, GSK3B, CD74, RHO, NRTN, MAOA, PF4, KDM8, PTPN2, CTSK, ITCH, BMX, IL36A, LRP5, MYF6, IL27RA, TNFAIP6, ODC1, ATF2, PPARA, INSR, NOX4, MMP14, ITGA1, SUMO1, EGFR, STAT6, NLRC3, RIPK1, CRYAB, NUCB2, TRAF3, IREB2, IL10RB, FFAR2, MAP2K1, MAP2K4, IFNB1, HMOX1, TNFRSF13C, FCGR2A, IL18BP, NOTCH1, IL2RG, TPSD1, MAT1A, BACH1, AKAP10, NFYA, SELENOK, SIN3B, STAT1, DOCK8, HCAR1, NCOA2, BTRC, A4GALT, TLR7, IL12B, PILRA, ATG7, SAV1, IL17RD, LGALS3BP, IL6, DLL1, MMP11, NRIP1, SGMS1, ATM, PPP1CA, COP1, IL33R, C1QTNF1, PDPK1, NR3C2, CD2, CXCR2, MAP3K8, IL2, S100A12, BTC, IL11, CASP10, PECAM1, SLC17A9, TXNIP, FAT1, GATM, CRY1, UBA2, TKT, AIF1, S100A10, DLK1, ACOD1, RAB7B, ITGA9, ANXA1, RAPGEF1, NFKB1, ATP6V0D2, MAPKAPK2, ACKR2, DUX4, ARG1, COCH, NR5A2, ARRB1, NLRP12, ADIPOQ, IGFBP1, STS, BSCL2, FGF2, HNRNPU, ORAI1, APP, MYL2, NFATC3, CUL4B, SLC11A1, USP18, CAT, PYHIN1, SLC16A3, LGALS8, MSTN, EBI3, NOD2, AIMP1, APOA1, BIRC3, FHL2, ABCA7, AGT, CD83, PIAS4, WDTC1, PKNOX1, MAPK11, TNFAIP3, CD300LD, LAT2, NKX3-1, SOX2, PAK2, LTBR, SMPD2, CHD1, TUG1, SERPINA1, CHUK, NPPA, ATF1, RUNX1, TRIL, CAPN1, MMP12, LTC4S, ATG5, BCL3, ADORA2A, ITGA2, CD300E, SLC16A1, MYOF, TNFAIP8, SENP6, IL9R, IRF1, HEY2, ZBP1, CC2D1A, PRKCA, CTTN, LRBA, MAP3K5, IL6R, HNF4A, TIGIT, PIAS3, CARD9, BTNL2, KNG1, CASP8, ARL5B, SPHKAP, PTGIR, MIF, CAMK2D, EIF2A, CD209, TGIF1, CRY2, LPAR3, TLR8, SEMA3E, BCL2L11, PTGS2, FTMT, CLEC1B, SLPI, CD40, RAMP1, DHX9, TACR1, PLA2G2D, THBS2, TICAM1, CAPN2, PI4K2A, TRAF1, RBP3, MOG, HSP90B1, GPR32, HSF1, ELF3, ADAM15, USP19, ADIPOR1, ZBTB20, SAA1, ARL11, TNF, GPNMB, FEM1A, GDF11, TGM2, RNF17, HDAC4, C6, CD34, ING4, IL15RA, OPA1, CCL7, CD14, CYBB, STIM2, CD44, TRAFD1, PPM1L, FASLG, IFNAR2, MFN2, PRKCI, GPR132, AKIRIN2, WNT3A, ATP6V0A2, CCL13, PRKAA1, IKBKB, IL27, PRKAA2, ADRA1A, BATF, RUBCN, ITGB5, ADM, SUMO2, CLEC6A, SST, LGR4, CSF1R, ADAM17, KRAS, NMU, SHARPIN, PLTP, WDR83, INHBA, SOD1, SERPIND1, BACH2, CD22, CXCL10, FN1, CCL1, HOXD3, ABCC8, BECN1, CRP, MSR1, ROBO3, IL37, SIGIRR, APOD, SNED1, TSC22D1, B3GNT2, TREM2, MUC2, NQO1, TMEM79, PLCG2, CLEC7A, HIF1A, LRP1, IL3, NCF4, CLCN5, SASH1, SH2D3C, PLAA, DUSP1, GRIN1, CSF2, TIRAP, VAV1, DHCR7, NFKBIA, PLA2G2A, HYOU1, BID, NPY2R, NR1H2, HDC, NOD1, IKZF1, TRAF3IP3, HRH3, PRKAB2, HRH1, FSTL1, JUND, RPTOR, ITGB4, ABCA1, LY96, ELF1, AK1, RXRA, ZNF281, ADORA2B, ADAM12, ZNF366, FGG, PIM1, STAB1, CERK, CIDEC, FOXO3, ABCB7, NR4A1, NR4A3, ZG16, GHR, ITGAM, PRKAB1, GPR37, GIPR, LPAR2, ZC3HAV1, MAPK10, LTB4R, NLRP3, ID3, G6PD, SARM1, F7, TNFRSF18, AZI2, SPI1, RNF152, MYDGF, ZBTB32, CCL2, PDCD1LG2, IRAK1BP1, TFPI2, PLIN5, SHH, TNC, SIGLEC16, GPS2, RIPK2, SULT1E1, NR1I2, DKK1, PON1, AGER, TUT4, CDK5R1, GNA15, CES1, PTPN22, F3, CD300LF, RETN, GJA1, B2M, SMARCA2, SERPINE1, KLK8, IGFBP2, HSPD1, TRPV1, APC, PTH, CEACAM5, VDR, APCS, IL13, NPY1R, CCR6, PDE3B, AVP, ZFP36, SP3, FDXR, BHLHE40, DHX15, CD5, MEF2D, NR1H3, PIK3R1, RNF31, TLR6, PNPT1, IGF1R, FCGRT, CCL19, TIMD4, ELN, SCARB1, TOPBP1, IFIH1, TP63, IL17B, FLT3LG, DOCK2, OLR1, KLK5, TLR10, VIPR1, ARHGEF2, POU2F1, VEGFD, LUM, NHLH2, STAT4, METTL3, CD82, TNFSF15, BCL6, EIF4EBP1, TPR, HIPK2, IL20RB, PLIN2, FSHR, NUCLEOLIN, NR2F2, PLA2G10, IL15, SIRT1, NRP1, DEF6, DRD5, PTK2, HDAC1, IKBIP, CCDC88A, S1PR1, ZNF300, PELI1, RNASE1, ANG, F13A1, CASP6, IL25, TRB, CD46, SPHK2, SERPINF1, CCR5, GBA1, ARF6, CEBPE, TLR9, A2M, ANGPTL2, RARB, THBD, IFNG, SELE, N4BP1, GRAMD4, RHBDD3, PRG2, IL23R, CRADD, FUT7, PRKCZ, RPS6KA1, C5AR2, PTGS1, UBD, WWOX, HNF1B, TSLP, IKZF2, HRH2, PCK1, SIRPA, PPP1CC, CD6, IFNA4, NLRX1, MAZ, ITGAL, SNAPIN, SOD3, AHSG, JUN, C1QTNF3, SIGLEC1, PFKFB3, SMPD1, SPON2, TRADD, HSPA5, HAVCR1, CD274, PTBP1, DUSP22, FPR1, HNRNPD, DCN, MAPK14, CD36, KLF2, ASH1L, FOXM1, ADORA3, GNA14, RAB10, F2RL1, CD84, FOXO1, TIMP3, CCL8, VAV3, IFNL1, UACA, CLEC4D, PADI2, ARID5A, IL11RA, PANX1, GATA3, PELI2, IRAK1, NEUROG1, TAFA4, IGF2, FOS, CTF1, VCL, IL36R, DPP4, TXN, PDE10A, IRAK2, LOXL1, FLT3, STK11, ALK, PRL, CD1D, BAK1, IL1RAPL1, GPX4, PDGFB, TGFA, ATF6, CXCL1, DUSP10, SLC15A4, NPM1, PTX3, EIF4EBP2, PCSK1, PARD3, STAP2, KEAP1, IL1B, TRPV4, NRL, FTL, PLCB3, CBL, HLA-B, GAS6, APOE, PLCG1, SCNN1A, SFRP1, CLU, NRAS, CRIP2, GLI2, SUPT20H, KRT17, RORA, SELL, KLK1, DGKZ, AFAP1L2, FLT4, ADRA1D, ATG16L1, NLRP10, GFER, NFKBIZ, INPP5D, MAP3K12, PTPN6, TNFRSF4, NFIX, RGMB, SUMO3, TSSK3, TG, IL1A, COX4I1, SYT11, HAVCR2, LILRB3, MAPKAPK3, HAMP, JAG1, GRN, MAPK8, P2RX7, TCF4, ICOS, COL17A1, TPSG1, TNFRSF10A, TGFBR2, GABBR1, VIP, UBA7, WWTR1, LGALS1, CD163, EBF3, TRAF5, AGTR1, SLC12A3, HAND2, CD28, GCA, UNC93B1, USP7, SCIMP, NFIL3, LITAF, WNT5A, DAXX, TCF3, MEOX2, NFKBID, UNC5B, HMGB1, NPC2, MAF, CD80, SOX11, TNIP3, C5, PYCARD, GPBAR1, MAPK12, RAF1, CD3E, STING1, HOXC6, USP21, GAPDH, MC2R, TOLLIP, CRBN, LGALS9, UBR2, TMEM106A, PDX1, S100A8, NOTCH2, CYBA, IL17RB, EIF2AK1, B4GALT6, P2RX4, TNFRSF6B, CTSZ, RASGRP4, CUEDC2, COPA, TSC22D3, STIM1, CXCL6, CAVIN1, TCF21, GH1, TREM1, ACSL4, RUVBL1, MGLL, PTGER3, SPP1, BCL11B, SLC39A8, TRIB3, SLC22A5, BAG4, PPARGC1A, MST1, GNAI1, LGALS4, CLEC14A, DUSP11, UBE2I, IL2RA, IL36B, TCF7L2, SENP2, PILRB, CEBPG, TRIM38, RXRG, ISG15, CDK9, IFIT2, LPIN1, ANKRD42, FAS, RBM8A, BCL10, JUNB, PDK2, BTK, RARRES2, GRB2, CACNA1S, SREBF1, UBL4A, AKT1, GNAI3, CABIN1, ZDHHC1, GHSR, STUB1, RASSF5, IL36RN, FCAR, USP25, RYR2, TRA, WWP2, LBP, HGF, CUL3, PTGER2, CREBBP, BANK1, TNFSF14, SPATA2, FANCC, TLR2, LEP, RHOB, MAS1, GPX8, LEPR, MMP8, CSGALNACT1, ERBB2, CEACAM21, HBEGF, CSF2RB, CXCL3, PLCE1, TRAF3IP2, KIT, POU2F2, FCGR1A, NR2F6, EEF1A2, VEGFA, HCAR2, NOSTRIN, CEBPA, FRMD6, TPST1, ZMPSTE24, STAT2, SWAP70, IL24, RIPK3, IFNA2, ABCB1, TRIM21, CTBP1, INS, TLR1, CD200R1, TNFSF10, PARP10, CCL3L3, LGALS9B, STAT3, IRF9, EPO, NR1D2, RPSA, LRRC19, PLP1, LRP6, IL2RB, CREB3L3, CHST2, TRAF6, MAP3K2, HDAC6, DYSF, SOAT1, CHST4, GIP, EPAS1, CEBPZ, NFATC2, METRNL, PLAT, FOSL1, RAC2, LTB, BAZ1A, P2RY11, C1QTNF4, MAPK13, PDK4, BUD23, TNFRSF11B, SHC1, KAT5, FH, FOXP3, FOXJ1, BTG2, TLR3, TIPE2, ZBTB7B, INAVA, HSD11B1, TP73, RBPJ, ADRB2, NAP1L1, BPI, DRD2, BRMS1, PIGR, LECT2, TRPC1, RPS6KB1, MAFG, ILK, NEK6, FCMR, TFEB, PSEN1, ICAM1, SOX5, GAS1, HPGDS, CSF3, LAPTM5, HSPB1, ACO1, CYP4F2, TNK1, NCKAP1L, BMP7, DDT, FOXA1, TNFRSF9, SAT1, PROC, REV1, ZNF710, IRF2, BAG2, PTEN, HTT, TEK, XRCC6, CTSG, IL17RA, ITGB3, TLR5, CYP2C8, PADI4, BPIFA1, UBASH3A, HPX, XCL1, SGPP2, MC4R, XPO1, EHMT2, CCL11, COMMD1, CLEC4A, ALOX15, SMARCA4, SASH3, C1QTNF6, PTGER1, PPARG, ANGPT2, RAG2, FBXO42, C3AR1, IL33, NCOA3, CLEC11A, IL6ST, SIRT6, EPHX2, OGG1, APEX1, NT5E, OSMR, IFNLR1, VTCN1, CDK5, LILRB4, TLR4, HECTD3, SELPLG, SMAD6, NAMPT, MARCO, CCR2, SQSTM1, ZNF217, GAB2, TANK, CEACAM6, IL17F, VCAN, SELENOS, PIK3CG, RIDA, PARP1, SCARB2, RASGRF1, PEBP1, PRDM1, IL23A, PRLH, LY6E, STK3, JAK3, NTHL1, NPY, RPS6KA3, TCIM, LAX1, ITGA5, ELMO1, TYRO3, PTK2B, CAMK4, TNFSF9, RABGEF1, NODAL, EIF2AK4, EGF, TNFSF11, ACE2, PLAU, CTSB, PIEZO1, PTPN12, IL26, NR1H4, CMTM7, LCN2, FCER1A, RALBP1, CD247, PLA2G7, PON2, RGS10, ENPP2, RSPO3, CSF1, ARNT, AQP4, IL22, S1PR4, TNFRSF1A, MTOR, LRRC4C, ACAN, MAPK1, FOXA2, PSMB8, PIMREG, PIBF1, HES1, JAK1, CGAS, TNFSF13B, BMP1, YES1, GLP1R, CTSC, KITLG, RAC1, MYB, GLI1, EZH1, CDK6, C1QA, SOCS5, PLAGL2, LPIN2, TFRC, PRKCQ, BMP4, CTNNB1, ATP8A2, SLC9A9, RNASEH2A, DICER1, TNFRSF12A, SELP, IL17D, COL18A1, CASP1, GDF15, CCK, HAS2, ILF3, NFYC, COMMD3-BMI1, BRD2, HTR7, MYC, MDK, TRPS1, LILRA5, CD86, MAPK3, MAP3K3, LIF, NOTCH4, E2F2, UCN, IFNAR1, DMP1, SGK1, STK38, PKM, PTPRJ, MVP, VLDLR, TASL, LILRB1, C3, CEBPD, ATP2B2, TRIM24, IL32, HNF1A, LILRA4, KDM6B, IFNGR1, IL16, PDE5A, ADM2, SFTPA1, ELANE, ZC3H12A, CARD11, DLG1, RNF138, EHF, EIF2B5, LPL, P2RY12, IRF3, AR, SGPP1, RELB, FGF1, PCSK9, NCOA4, PSMB10, RNASE2, POU5F1, CYP7A1, MERTK, IDO1, HDAC11, ANXA2, CPEB1, CD47, CRHR2, MARCHF2, H2AZ1, LTF, PTPRC, CDKN2A, HBB, MBP, IL18R1, IL4, LGALS3, HCK, NOTCH3, KCNA3, STX11, SYK, PTGIS, XIAP, RNF122, HDAC7, SEC22B, ALB, FGA, IL21, SNRPB, NPY5R, MYD88, ITIH1, FLI1, IL1R2, PRKD1, MAPK8IP1, GNRH1, MDGA2, PARK7, GAB1, FYN, UCP2, MGP, LTA
